Paper: PMC8908906
Gene lists read by software from the paper's tables and supplementary files (Rummagene). Names were converted to human gene symbols, whatever the organism studied; row order is not kept.

Column: fgene-13-789270.nxml--Unnamed_9
Caption: QTL regions on BTA 8, BTA 11, BTA 13, BTA 14 and BTA 18 (**Table 7**)  Details of quantitative trait loci (QTL) regions comprising single nucleotide polymorphisms (SNPs) with significant dominance associations with carcass fat, namely chromosome number (BTA), start and end position, number of significant SNPs, and details of the most significant SNP of each, namely name, position, effect (Effect) and frequency (Freq) of the heterozygous genotype, p-value representing the significance of the difference of the effect from zero, name of nearest gene, annotation, and other genes within 0.5 Mb of the lead SNPAnnotationTUBGCP5ARHGEF4PLEKHB2—HS6ST1PROCCYP27C1BIN1HIBCHMTMR9THUMPD2SIRPDCA8LSM14A
Genes (13): ARHGEF4 BIN1 CA8 CYP27C1 HIBCH HS6ST1 LSM14A MTMR9 PLEKHB2 PROC SIRPD THUMPD2 TUBGCP5
